Paper: PMC13663388
Gene lists read by software from the paper's tables and supplementary files (Rummagene). Names were converted to human gene symbols, whatever the organism studied; row order is not kept.

Column: v1.xml-Table_2-Gene
Genes (15): ARG2, CXCL14, ERN1, GAPDH, HSPA5, IGFBP1, ITGA8, MUC1, NLRP3, PGR, PRL, PTGS1, TXNIP, VEGFA, YWHAZ
